Paper: PMC9883433
Source: Rummagene, which extracts columns of genes from supplementary tables. Genes are given as human symbols even where the study used another organism, and not in the table's order.

Column: 41698_2023_354_MOESM7_ESM.xlsx-94CPD_geneset-Gene_Name; 41698_2023_354_MOESM7_ESM.xlsx-95DDR_geneset-Gene_Name; 41698_2023_354_MOESM7_ESM.xlsx-299SCD_geneset-Gene_Name; 41698_2023_354_MOESM7_ESM.xlsx-22FA_geneset-Gene_Name
Caption: avoid any potential biases from B-cell immune signatures in blood cancers, we focused on **6**  Supplementary Data 6
Genes (48): ACHE ADAMDEC1 APOBEC3A APOL3 APOL6 AQP9 ARRB1 CCL19 CCL5 CCL8 CCR7 CD38 CD40 CHI3L1 CLIC2 CXCL10 CXCL11 CXCL13 CXCL9 CYP27B1 DHX58 EBI3 GGT5 HESX1 IDO1 IFI44L IL2RA KYNU LAG3 LAMP3 LILRA3 LILRB2 MACF1 NOD2 PLA1A PTGIR RASSF4 RSAD2 SIGLEC1 SLAMF1 SLC15A3 SLC2A6 SOCS1 TLR7 TLR8 TNFAIP6 TNIP3 TRPM4

Column: 41698_2023_354_MOESM2_ESM.xlsx-Pan-cancer_TCGA-Gene
Caption: not find any significant (p ≤ 0.05), replicable associations beyond the well-known association of BRCA**1**  Supplementary Data 1
Genes (28): ACP6 ALDH7A1 APTX ATM ATP6V0A4 BRCA1 BRCA2 C1S CFHR5 CNTNAP1 DCHS1 GJB2 HPS1 IDH2 LRP2 MSH2 NEB PALB2 PDE6C PTGIS PYGL RP1 SCARB2 SLC22A5 SLC5A2 TP53 TYRP1 UPB1

Column: 41698_2023_354_MOESM2_ESM.xlsx-Pan-cancer_BioMe-Gene
Caption: not find any significant (p ≤ 0.05), replicable associations beyond the well-known association of BRCA**1**  Supplementary Data 1
Genes (37): AGL ALDOB AR ATP13A2 BRCA1 BRCA2 CDH15 CEP164 COQ9 CPLX1 CTC1 DCAF6 DNAH5 DYNC2I1 EPHB2 ERCC6 GFM1 GRM6 IFT140 ITM2B IVD MARVELD2 NDUFB3 NF1 PIGW PREPL PYROXD1 RBBP8 SECISBP2 SERPINC1 SGCE SLC25A32 SLC34A3 SLC37A4 SLC6A19 SMPD1 SPINK5

Column: 41698_2023_354_MOESM2_ESM.xlsx-BRCA_TCGA-Gene
Caption: not find any significant (p ≤ 0.05), replicable associations beyond the well-known association of BRCA**1**  Supplementary Data 1
Genes (29): ACADM ATM BRCA1 BRCA2 BUB1B CDK5RAP2 CHEK2 CNNM4 COL6A3 COQ8A CYP27A1 ERCC3 GDAP1 GJB2 GLDC KIAA0753 LPL MPO MSH3 MTHFR MYO18B MYOC NBN ODAD1 PALB2 PTGIS SERAC1 TTC21B UPB1

Column: 41698_2023_354_MOESM2_ESM.xlsx-LUAD_TCGA-Gene
Caption: not find any significant (p ≤ 0.05), replicable associations beyond the well-known association of BRCA**1**  Supplementary Data 1
Genes (21): ADAMTSL4 ATM C6 DCHS1 DUOXA2 EVC2 GNPTAB GNRHR HEXB IQCB1 MMACHC NDUFV1 NLRP12 NOBOX OAT PPOX PROP1 PYGM SERPINA6 SLC22A5 TWNK

Column: 41698_2023_354_MOESM2_ESM.xlsx-LUSC_TCGA-Gene
Caption: not find any significant (p ≤ 0.05), replicable associations beyond the well-known association of BRCA**1**  Supplementary Data 1
Genes (24): ASXL1 CDHR1 CENPF CFHR5 CLN8 DOCK6 DRC1 GJB2 GLB1 GNPTAB GUCY2D HINT1 HPS3 NEK1 OTOA PTGIS RAB3GAP1 RCBTB1 RNASEL SERPINA6 SLC24A1 SMARCAL1 TEX15 XRCC4

Column: 41698_2023_354_MOESM2_ESM.xlsx-LGG_TCGA-Gene
Caption: not find any significant (p ≤ 0.05), replicable associations beyond the well-known association of BRCA**1**  Supplementary Data 1
Genes (23): ATM CHRNG ECM1 ENO3 EPB42 FIG4 FSHR HSD17B4 LIPT1 LRP2 MKKS NPHP1 PLA2G7 POMK RDH5 RNASEH2B RNASEL SBF1 SCN5A SMPD1 SUCLA2 TCIRG1 WDR36

Column: 41698_2023_354_MOESM2_ESM.xlsx-HNSC_TCGA-Gene
Caption: not find any significant (p ≤ 0.05), replicable associations beyond the well-known association of BRCA**1**  Supplementary Data 1
Genes (19): AMPD1 CBS CC2D2A CLN8 DNAAF11 ECM1 FANCC IFT140 IQCB1 KLKB1 LRP2 MYO18B NEK8 PHKB PNPT1 POLH PROC TNFRSF13B TRAPPC9

Column: 41698_2023_354_MOESM2_ESM.xlsx-SKCM_TCGA-Gene
Caption: not find any significant (p ≤ 0.05), replicable associations beyond the well-known association of BRCA**1**  Supplementary Data 1
Genes (30): ADA ANO6 AP4M1 ASPA ATP7B BBS1 CHEK2 CNGA1 DSG2 EIF2B2 EYS FANCC GCDH LIPA MME MPV17 MSH3 MTHFD1 MTTP NBAS NUP93 SAMHD1 SCO2 SLC45A2 SMARCAL1 SMPD1 TGM5 TK2 TYMP UPB1

Column: 41698_2023_354_MOESM2_ESM.xlsx-PRAD_TCGA-Gene
Caption: not find any significant (p ≤ 0.05), replicable associations beyond the well-known association of BRCA**1**  Supplementary Data 1
Genes (27): ACE AGA APOB APTX ATAD3A ATM CCDC40 CD3G CEP164 CFH CLN8 CRYGC DNAAF11 ECM1 FSHR GJB2 HEXB MAN2B1 MTRR MUTYH RHO RUBCN SERPINA6 SLC22A5 STAG3 SZT2 TEX14

Column: 41698_2023_354_MOESM2_ESM.xlsx-THCA_TCGA-Gene
Caption: not find any significant (p ≤ 0.05), replicable associations beyond the well-known association of BRCA**1**  Supplementary Data 1
Genes (20): AGL ALG12 ATP8A2 CNGB1 COMP COQ4 DNAH5 EOGT FAH FSHR IFT172 KCNH2 LAMC2 MTTP MYO3A NEB PEX12 SLC22A5 SLC38A8 TEX11

Column: 41698_2023_354_MOESM2_ESM.xlsx-UCEC_TCGA-Gene
Caption: not find any significant (p ≤ 0.05), replicable associations beyond the well-known association of BRCA**1**  Supplementary Data 1
Genes (25): AFG2A AR C8B CFH COQ8A CPS1 DNAI1 DYNC2H1 FAM161A GALC GLDC H6PD HJV HPS4 IFT172 MME MRE11 MSH6 MYO7A PTH1R SLC45A2 SLC6A19 TEX14 TMPRSS15 TRMT5

Column: 41698_2023_354_MOESM2_ESM.xlsx-BLCA_TCGA-Gene
Caption: not find any significant (p ≤ 0.05), replicable associations beyond the well-known association of BRCA**1**  Supplementary Data 1
Genes (17): ADAMTSL4 ATM ATP8A2 CC2D2A FLCN GJB2 LAMB3 LARS2 LCT NLRP12 NR1H3 OAT POR SACK1H TF TMPRSS15 ZMYND15

Column: 41698_2023_354_MOESM2_ESM.xlsx-KIRC_TCGA-Gene
Caption: not find any significant (p ≤ 0.05), replicable associations beyond the well-known association of BRCA**1**  Supplementary Data 1
Genes (34): APOC3 CEP152 CFHR5 CLN8 COL17A1 CYP4V2 DRC1 ELAC2 EP300 ERCC6 GDAP1 GJB2 HPSE2 IMPG2 KATNIP LIPC MUTYH MYO3A NPC1 PADI6 PIGO PIGW PKP2 POMK PROM1 PROP1 PYGM RAB23 RSPH4A TMCO1 TMPRSS3 TPR TRMU UNC13D

Column: 41698_2023_354_MOESM2_ESM.xlsx-STAD_TCGA-Gene
Caption: not find any significant (p ≤ 0.05), replicable associations beyond the well-known association of BRCA**1**  Supplementary Data 1
Genes (32): AAAS ADA ALG11 ALOXE3 ATM BBS10 CEP83 CFHR5 DNAJB2 FBLN5 GRM6 GUCY2C GUCY2D HSD17B3 KCNK18 LIPE LIPT1 MSH3 NBN PALB2 PCNT PHKB PIGV RPGRIP1 RYR1 SCN1A SMARCAL1 STAC3 STAR TDO2 TMEM67 UPB1

Column: 41698_2023_354_MOESM2_ESM.xlsx-COAD_TCGA-Gene
Caption: not find any significant (p ≤ 0.05), replicable associations beyond the well-known association of BRCA**1**  Supplementary Data 1
Genes (26): ABCA13 ACADVL APTX CEP290 CSPP1 DNAI1 DPYD DYSF GYS2 HAX1 HESX1 IFT172 IGF2 ITGB2 LRP2 LRP6 MCCC1 MSH6 NPHP1 PALB2 PANK2 PEX1 RSPH4A SLC45A2 STRC TMCO1

Column: 41698_2023_354_MOESM2_ESM.xlsx-GBM_TCGA-Gene
Caption: not find any significant (p ≤ 0.05), replicable associations beyond the well-known association of BRCA**1**  Supplementary Data 1
Genes (36): ASNS BLM CFAP43 CPAMD8 CR2 CTSF DNMT3A DUOX2 ECHS1 ERCC3 FANCA FIG4 FRAS1 GLDC GLIS3 GNPTG H6PD IFT140 KCNH2 LRPPRC MPL NUP93 POLG POMK POR PPP2R1B RAD50 RSPH4A RTTN SELENON SLC19A3 SPINK5 STRC TCIRG1 TGM1 TRPM6

Column: 41698_2023_354_MOESM2_ESM.xlsx-OV_TCGA-Gene
Caption: not find any significant (p ≤ 0.05), replicable associations beyond the well-known association of BRCA**1**  Supplementary Data 1
Genes (42): AP4M1 APOC2 APTX BRCA1 BRCA2 BRIP1 C8B CEP55 CLRN1 CLTCL1 CR2 CRIPTO DCHS1 DNAH1 ERCC2 FBP1 FMO3 GFAP GLDC GNB5 GPR161 GRM6 GUCY2C HAX1 HOGA1 HPS4 HSPA9 ITGB6 KANSL1 LMBRD1 MKKS MTRFR NLRP12 NPC1 POLR3A PROKR2 RAG1 RSPH4A RYR1 SLC4A11 TSC2 VPS13C

Column: 41698_2023_354_MOESM2_ESM.xlsx-KIRP_TCGA-Gene
Caption: not find any significant (p ≤ 0.05), replicable associations beyond the well-known association of BRCA**1**  Supplementary Data 1
Genes (42): A2ML1 ABCB11 ACADM ADAMTSL4 APOB APTX CLN8 CLTCL1 CTSF CYP27A1 DOCK6 ELP2 EP300 FH FRAS1 G6PC3 GBA1 GJB2 GMPPB HEXB HNRNPU HSD17B3 HYLS1 IFT140 LAMA2 LMBRD1 LRSAM1 MET MSH3 NEK8 NPC1 NUP93 PPOX PPT1 RAB3GAP1 TALDO1 TDO2 TMEM70 TPO TUBGCP6 TYR WDR35

Column: 41698_2023_354_MOESM2_ESM.xlsx-LIHC_TCGA-Gene
Caption: not find any significant (p ≤ 0.05), replicable associations beyond the well-known association of BRCA**1**  Supplementary Data 1
Genes (32): ADA ALAD APTX ARHGAP11A ASS1 BRCA1 CEP55 CERKL CFAP298 CLRN1 COL6A2 COQ8A CSTB DDC FERMT1 IMPG2 INVS MTHFD1 MTRFR NDUFAF3 NME8 PFN1 PIGQ PIGW PROC RAB3GAP1 RNASEH2B SCN5A SERPINA1 SGCA SMPD1 TBXAS1

Column: 41698_2023_354_MOESM2_ESM.xlsx-CESC_TCGA-Gene
Caption: not find any significant (p ≤ 0.05), replicable associations beyond the well-known association of BRCA**1**  Supplementary Data 1
Genes (40): ABCC8 BCHE BCKDHA BIVM-ERCC5 CAD CD247 CFAP298 CFH COL7A1 DNAH5 DPY19L2 DPYD EOGT FANCC FKTN GNE GNPTAB HPSE2 HSD17B3 MTHFR NEB ODAPH PLA2G6 PLPBP POR PRKN PTGIS SLC2A9 SLC38A8 SMPD1 SPAG1 STRC SUCLA2 TCN2 TECTA TK2 TMPRSS6 TTPA USH2A VPS13A

Column: 41698_2023_354_MOESM2_ESM.xlsx-READ_TCGA-Gene
Caption: not find any significant (p ≤ 0.05), replicable associations beyond the well-known association of BRCA**1**  Supplementary Data 1
Genes (40): ACE ALG12 ASPA BCKDHB BLM CA5A CEP83 ECHS1 EVC EVC2 FANCC FANCI FBXL4 GFM1 GFM2 HSPA9 IL12RB1 ITGB6 KIAA0586 KIF14 MCOLN1 MDH2 MYOC NDUFV1 PHKB POMGNT2 RAB23 RTTN SBF1 SERPINA1 SLC12A1 SLC6A19 TCN2 TEX14 TMPRSS15 TMPRSS3 TRPM1 TYMP WRN ZFYVE26

Column: 41698_2023_354_MOESM2_ESM.xlsx-ACC_TCGA-Gene
Caption: not find any significant (p ≤ 0.05), replicable associations beyond the well-known association of BRCA**1**  Supplementary Data 1
Genes (34): A2ML1 AARS2 ARSA ASS1 ATAD3A BLM CD247 CYP4F22 ECHS1 ENO3 EVC2 FAH GRM6 GYG1 IMPG2 INVS KCNK18 LAMB3 LPL MC4R MTFMT MTO1 MYO7A NPC1 PIGW PRMT7 SAMHD1 SERPINA1 SLC34A1 SLC37A4 SZT2 TRNT1 TSHB WDPCP

Column: 41698_2023_354_MOESM2_ESM.xlsx-LAML_TCGA-Gene
Caption: not find any significant (p ≤ 0.05), replicable associations beyond the well-known association of BRCA**1**  Supplementary Data 1
Genes (49): A2ML1 AAAS ABCC2 APOC2 ATM BBS9 CCDC40 CFAP43 CLPB COL10A1 COQ8A CYP1B1 DCHS1 DNAH1 DNAH5 DNAI1 DYNC2H1 FANCC FERMT1 FIG4 FLG GAA GJB2 GJB4 GPR179 HAX1 HEXB IGF2 KAT6A LAMB3 LMBRD1 LRRK2 MC2R MMACHC MPO NLRP12 ODAPH PCCB PEX12 PIGO PRODH PTGIS RCBTB1 SLC22A5 SPG7 THOC6 TNFRSF13B TPO TYMP

Column: 41698_2023_354_MOESM2_ESM.xlsx-KICH_TCGA-Gene
Caption: not find any significant (p ≤ 0.05), replicable associations beyond the well-known association of BRCA**1**  Supplementary Data 1
Genes (29): ABCG8 ANO5 ASNS ASPA BLM C9 CBS CC2D2A CD247 CYP27A1 DNAH8 ECM1 FGG GCDH GNRHR HPGD IGF2 KIAA0586 KLHL10 LAMC3 LPL MMACHC PDE6A PHKB PTGIS RSPH1 TMEM70 USH2A WRN

Column: 41698_2023_354_MOESM2_ESM.xlsx-UCS_TCGA-Gene
Caption: not find any significant (p ≤ 0.05), replicable associations beyond the well-known association of BRCA**1**  Supplementary Data 1
Genes (44): AHI1 AIRE ASPM BLM C7 CHEK2 CLN8 COL6A3 COQ4 CPAP CYP4V2 DDX11 DLD DNAAF19 DNAI2 ECM1 EIF2B5 ETFDH FOXRED1 GUCY2D HADHA IVD LIG4 LIPE MAD1L1 MCEE MPL MTHFR MYO15A NDUFAF5 NUP93 OTOF PEX1 PIGV PNPT1 PPP2R1B RPGRIP1L SLC6A19 SUCLA2 TCHH TGM5 TMEM67 VPS13B WWOX

Column: 41698_2023_354_MOESM2_ESM.xlsx-DLBC_TCGA-Gene
Caption: not find any significant (p ≤ 0.05), replicable associations beyond the well-known association of BRCA**1**  Supplementary Data 1
Genes (28): ABCC2 AMT BBS12 BIVM-ERCC5 CHEK2 CPT2 CUL7 DNAH8 FANCC GBE1 GNPTAB GPR161 GPSM2 INSL3 KIAA0586 MMUT NPHS1 PGAM2 POLH PPOX PROC RARS2 SGPL1 SLC26A4 TCN2 TINF2 TMPRSS3 VPS13C

Column: 41698_2023_354_MOESM2_ESM.xlsx-Pan-cancer_TCGA_ORgt1-Gene
Caption: not find any significant (p ≤ 0.05), replicable associations beyond the well-known association of BRCA**1**  Supplementary Data 1
Genes (500): A2ML1 AAAS ABCA13 ABCA4 ABCC8 ABCD4 ABCG5 ABCG8 ABHD12 ACAD9 ACADM ACADVL ACAT1 ACE ACP6 ACSF3 ADA ADAMTSL4 ADSL AFG2A AGBL1 AGL AGXT AHI1 AIRE ALDH18A1 ALDH7A1 ALG9 ALMS1 AMPD1 ANO10 ANO6 AP4B1 AP4M1 APOB APOC2 APTX AQP2 AR ASCC1 ASL ASS1 ASXL1 ATAD3A ATF6 ATM ATP13A2 ATP6V0A4 ATP6V1B1 ATP7B ATP8A2 B4GALT7 BAP1 BBS1 BBS12 BBS4 BBS7 BCHE BCKDHA BCKDHB BEST1 BIVM-ERCC5 BLM BRCA1 BRCA2 BTD C1QBP C1S C6 C8B C9 CA5A CAD CASQ2 CBS CC2D2A CCBE1 CCDC40 CD3G CDAN1 CDHR1 CDK20 CEP120 CEP152 CEP55 CEP83 CERKL CFAP298 CFAP43 CFAP44 CFH CFHR5 CFTR CHEK2 CHMP2B CHRND CHRNE CLCNKB CLN6 CLN8 CLPB CLTCL1 CNGA1 CNGA3 CNGB3 CNNM4 CNTNAP1 CNTNAP2 COA3 COL10A1 COL11A2 COL17A1 COL4A5 COL6A3 COQ4 COQ8A COX15 CP CPS1 CPT1A CR2 CSPP1 CTSC CTSK CYP11B1 CYP1B1 CYP27A1 CYP7B1 DCHS1 DDX11 DGKE DHCR7 DHTKD1 DLD DNAAF11 DNAAF3 DNAH11 DNAH5 DNAI1 DNAJB2 DOCK6 DOCK7 DONSON DPY19L2 DRC1 DSG2 DSG4 DST DUOXA2 DUSP6 DYSF EARS2 ECHS1 ECM1 EIF2AK4 EIF2B2 ELMO2 ELN ENO3 EOGT EP300 EPB42 EPG5 ERCC2 ERCC3 ERCC6 ETFA EVC EVC2 F2 FANCA FANCC FANCD2 FANCF FANCG FANCI FANCL FASLG FASTKD2 FBP1 FBXL4 FERMT1 FERMT3 FGA FGD4 FGG FH FIG4 FLG FMO3 FSHR FUCA1 FUT2 G6PC1 G6PC3 GAA GALNS GCDH GDAP1 GHR GJB2 GLB1 GLDC GLDN GLMN GNE GNPTAB GNPTG GNRHR GPR161 GRHPR GRIP1 GRM6 GRXCR2 GUCY2C GUCY2D GYS1 GYS2 H6PD HACE1 HADH HARS2 HBD HERC1 HESX1 HEXB HFE HGD HNRNPU HOGA1 HPS1 HPS3 HPS4 HPSE2 HSD17B3 HSPA9 HSPG2 IDH2 IDUA IFT122 IFT140 IFT172 IGF2 IL7R IMPG2 IQCB1 ITGB6 IYD KARS1 KATNIP KCNA5 KCNH2 KCNJ11 KCNK18 KIAA0586 KIAA0753 KIF14 KIF7 KIFBP KLHL41 KLKB1 KYNU LAMB3 LINS1 LIPA LIPC LIPE LIPT1 LPL LRP2 LRTOMT LZTR1 MAN1B1 MAN2B1 MARVELD2 MC2R MC4R MCCC1 MCEE MCOLN1 MDH2 MET MIB1 MICU1 MITF MLH1 MMACHC MME MOGS MPL MPLKIP MPV17 MRE11 MSH2 MSH3 MSH6 MTFMT MTHFD1 MTHFR MTO1 MTRFR MTTP MUTYH MYO18B MYO3A MYO6 MYO7A NAGLU NARS2 NBN NDUFAF6 NDUFS1 NEB NEK1 NEK8 NEXN NLRP12 NMNAT1 NOBOX NPC1 NPHP1 NSUN2 NUP93 OAT ODAD1 OGG1 OLFML2B OTOF P3H1 PAH PALB2 PANK2 PCARE PCBD1 PCCA PCCB PCDH15 PCNT PDE6B PDE6C PDGFRB PDSS1 PDSS2 PEX1 PEX11B PEX12 PEX2 PEX6 PEX7 PGAM2 PHKB PHKG2 PHYH PIGV PIGW PKHD1 PLA2G6 PLA2G7 PLK4 PLOD1 PLOD3 PNPT1 POLR3A POMK POMT1 POR PPIB PPOX PPT1 PRKN PROC PROM1 PROP1 PRX PTGIS PTH1R PYGL PYGM RAB23 RAB27A RAB3GAP1 RAD51C RAG2 RASA1 RCBTB1 RDH5 RET RFX6 RNASEH2B RNASEL RP1 RPGRIP1L RRM2B RSPH1 RSPH4A RTN4IP1 RTTN RYR1 SAMHD1 SCARB2 SCN5A SCO2 SEPSECS SERAC1 SERPINA1 SERPINA6 SERPINA7 SERPINF1 SGSH SKIC3 SLC12A1 SLC12A6 SLC13A5 SLC22A5 SLC24A1 SLC25A46 SLC26A2 SLC26A3 SLC26A4 SLC26A8 SLC2A2 SLC34A1 SLC38A8 SLC3A1 SLC45A2 SLC5A2 SLC6A19 SLC6A5 SLCO2A1 SLX4 SMARCAL1 SMPD1 SNX14 SPAG1 SPATA16 SPATA7 SPG7 ST3GAL5 STAG3 STAR STRA6 STRC SUCLA2 SUN5 SZT2 TAC3 TANGO2 TBCD TBCE TCF12 TCIRG1 TCTN3 TEX11 TEX14 TEX15 TF TGM5 TK2 TMCO1 TMEM67 TMEM70 TMPRSS15 TMPRSS3 TMTC3 TNFRSF13B TNNT2 TOE1 TP53 TPI1 TPO TRAPPC11 TRDN TRMT10A TRMT5 TRMU TRPM6 TRPV4 TSHR TSPAN7 TTC21B TUSC3 TYMP TYR TYRP1 U2AF1 UGT1A1 UPB1 USH1C USH2A VIPAS39 VPS13A WARS2 WDR35 WDR36 WDR62 WRN WWOX XPC XRCC4 ZMYND15
